Paper: PMC9450221
Source: Rummagene, which extracts columns of genes from supplementary tables. Genes are given as human symbols even where the study used another organism, and not in the table's order.

Column: DataSheet2.xlsx-TCGA_RNAseq-id; DataSheet1.xlsx-Appendix_T1-Genes
Caption: Click here for additional data file
Genes (13): LIAS ATP7B ATP7A GCSH DBT LIPT1 FDX1 DLD PDHA1 DLST PDHB SLC31A1 DLAT

Column: DataSheet2.xlsx-ICGC-RECA-EU_RNAseq-icgc_specimen_id
Caption: Click here for additional data file
Genes (12): ATP7A LIPT1 GCSH DLD DLAT DLST PDHA1 LIAS DBT PDHB ATP7B FDX1

Column: DataSheet1.xlsx-Appendix_T3-Unnamed_1
Caption: Click here for additional data file
Genes (28): CLEC4C CD2 IL12RB2 IFNG PDCD1 ITM2C PMCH CD40 CCL16 BACH2 GPR146 BTLA CD8A VSIR PRF1 KLRC1 CD83 CCL5 CMA1 EVI2B HLA-E B2M CCL17 CD4 IDO1 CXCL10 DDX4 CD1A

Column: DataSheet1.xlsx-Appendix_T3-Unnamed_2
Caption: Click here for additional data file
Genes (26): TBX21 BANK1 CD68 LAIR2 CXCR3 HSD17B11 CCL22 CD38 CXCL13 HLA-A CD274 LAMP3 TPO CD58 CD226 TMPRSS6 PLAT SELP CD19 MS4A2 IFIT1 GZMA LAG3 VSIR CD1E KLRF1

Column: DataSheet1.xlsx-Appendix_T3-Unnamed_3
Caption: Click here for additional data file
Genes (23): CLEC5A CD8B LGALS9 IFIT2 SMAD2 CD160 HLA-C TAP1 AHR TPSAB1 BLK KDM6B CCND1 CCL1 CD27 TGFBR2 CD209 CTSC CTLA4 GZMB CXCR5 THEMIS2 CD70

Column: DataSheet1.xlsx-Appendix_T3-Unnamed_4
Caption: Click here for additional data file
Genes (18): IL3RA CYBB ICOSLG CD244 PDCD1LG2 IFIT3 CXCR6 CXCL10 MEGF9 CD28 BTLA STAT4 TNFRSF9 CXCL2 LAPTM4B GLYR1 LGMN CCL13

Column: DataSheet1.xlsx-Appendix_T3-Unnamed_5
Caption: Click here for additional data file
Genes (16): CD38 HLA-DQB1 CD274 ICOS CXCL13 SLAMF1 CCL14 MNDA PLAUR CD79A NECTIN3 IRF7 TFRC GATA3 CD40LG FUCA1

Column: DataSheet1.xlsx-Appendix_T3-Unnamed_6
Caption: Click here for additional data file
Genes (17): IRF8 CTLA4 CD79B ICOS NLRP12 GPNMB CD80 ISG20 IL26 RNF145 CXCL9 HLA-DQB2 IL12RB2 TNFSF14 AIM2 F5 TGFBR3

Column: DataSheet1.xlsx-Appendix_T3-Unnamed_7
Caption: Click here for additional data file
Genes (16): HAVCR2 PDCD1LG2 PADI4 IL11RA LTA HLA-DQA2 SLAMF1 FCRL1 GNLY TNFSF15 MMP7 NETO2 TIGIT HS3ST2 MX1 LILRA4

Column: DataSheet1.xlsx-Appendix_T3-Unnamed_8
Caption: Click here for additional data file
Genes (16): GZMB HLA-DQA1 ICAM1 CSF2 CCL11 TNFRSF18 KLRD1 MX2 TNFSF18 FCRL3 SELL LAG3 TIGIT PHEX LGMN ADAT2

Column: DataSheet1.xlsx-Appendix_T3-Unnamed_9
Caption: Click here for additional data file
Genes (15): MMP9 HLA-A PLD4 TNFRSF25 IRF4 TRANK1 LAIR1 IL4I1 MX2 HVCN1 CHST2 IFNG CD70 TNFSF4 RSAD2

Column: DataSheet1.xlsx-Appendix_T3-Unnamed_10
Caption: Click here for additional data file
Genes (14): CTLA4 TNFSF9 PTCRA TNFSF8 CXCL9 TNFSF10 TIGIT TNFRSF4 HLA-DMA RALGPS2 TM4SF19 IL12A PRKCQ IL33

Column: DataSheet1.xlsx-Appendix_T3-Unnamed_11
Caption: Click here for additional data file
Genes (9): CXCL12 ICOSLG NFE2L3 IL12B TNFRSF8 HLA-DOB TNFSF9 FCRL5 ANXA1

Column: DataSheet1.xlsx-Appendix_T3-Unnamed_12
Caption: Click here for additional data file
Genes (8): SIRPG CXCL10 TNFRSF9 IRF1 TLR2 HLA-DRB1 LIMA1 KIR3DL1

Column: DataSheet1.xlsx-Appendix_T3-Unnamed_13
Caption: Click here for additional data file
Genes (8): PLA2G2D LPXN PRF1 BMPER TNFSF14 IL1R2 CD86 HFE

Column: DataSheet1.xlsx-Appendix_T3-Unnamed_14
Caption: Click here for additional data file
Genes (7): STAT1 IL2RG ICOS HLA-B ITGA2 BMP8A PDCD1

Column: DataSheet1.xlsx-Appendix_T3-Unnamed_15
Caption: Click here for additional data file
Genes (7): CXCL11 MX1 LAIR1 CCL5 TBX21 HSDL2 HLA-DRB5

Column: DataSheet1.xlsx-Appendix_T3-Unnamed_16
Caption: Click here for additional data file
Genes (6): TNFRSF8 LCK HTATIP2 HLA-DOA IL21R HMOX1

Column: DataSheet1.xlsx-Appendix_T3-Unnamed_17
Caption: Click here for additional data file
Genes (6): FKBP1A TNFSF15 HLA-DPB1 IL17B CD276 TRAF3IP3

Column: DataSheet1.xlsx-Appendix_T3-Unnamed_18
Caption: Click here for additional data file
Genes (6): HLA-DRA TNFRSF14 TIRAP CD86 TIGIT TNFRSF9

Column: DataSheet1.xlsx-Appendix_T3-Unnamed_19
Caption: Click here for additional data file
Genes (5): CCR8 ILF2 IL33 IDO2 MAL

Column: DataSheet1.xlsx-Appendix_T3-Unnamed_20
Caption: Click here for additional data file
Genes (5): LTA PTGES LILRB1 CD276 CX3CR1

Column: DataSheet1.xlsx-Appendix_T3-Unnamed_21
Caption: Click here for additional data file
Genes (6): CD40 SLC35F2 CCR8 TNFRSF12A DOK2 HLA-F

Column: DataSheet1.xlsx-Appendix_T3-Unnamed_22
Caption: Click here for additional data file
Genes (6): IL21R TNFRSF4 TNFSF12 CD6 HLA-G SCARB1

Column: DataSheet1.xlsx-Appendix_T3-Unnamed_23
Caption: Click here for additional data file
Genes (6): CSF3 HLA-DMB PAG1 CD14 TNFSF14 AHCYL1

Column: DataSheet1.xlsx-Appendix_T3-Unnamed_24
Caption: Click here for additional data file
Genes (6): LAX1 SOCS2 HHLA2 TNFSF4 BLNK HLA-DPA1

Column: DataSheet1.xlsx-Appendix_T3-Unnamed_25
Caption: Click here for additional data file
Genes (5): CD244 ETV7 BMP3 IFIT3 PLEK

Column: DataSheet1.xlsx-Appendix_T3-Unnamed_26
Caption: Click here for additional data file
Genes (5): RETNLB CX3CL1 CD274 PIK3CD BCL2L1

Column: DataSheet1.xlsx-Appendix_T3-Unnamed_27
Caption: Click here for additional data file
Genes (5): IFIT2 SLAMF1 HAVCR2 RRAGB BMP5

Column: DataSheet1.xlsx-Appendix_T3-Unnamed_28
Caption: Click here for additional data file
Genes (5): CXCR2 XCL1 ACSL4 CD27 ISG15

Column: DataSheet1.xlsx-Appendix_T3-Unnamed_29
Caption: Click here for additional data file
Genes (5): BTLA CHRNA6 TNFRSF10D OAS2 GPR171

Column: DataSheet1.xlsx-Appendix_T3-Unnamed_30
Caption: Click here for additional data file
Genes (5): BATF LGALS9 XCL2 BMP2 REL

Column: DataSheet1.xlsx-Appendix_T3-Unnamed_31
Caption: Click here for additional data file
Genes (5): TBX21 TMIGD2 LAX1 OAS3 CXCL14

Column: DataSheet1.xlsx-Appendix_T3-Unnamed_32
Caption: Click here for additional data file
Genes (5): CD28 CCL28 CD2 ADPRH CD44

Column: DataSheet1.xlsx-Appendix_T3-Unnamed_33
Caption: Click here for additional data file
Genes (5): TNFRSF4 CD53 CXCL3 PPARG CD48

Column: DataSheet1.xlsx-Appendix_T3-Unnamed_34
Caption: Click here for additional data file
Genes (5): BST2 BMP6 ANKRD10 KLHL6 TNFRSF25

Column: DataSheet1.xlsx-Appendix_T3-Unnamed_35
Caption: Click here for additional data file
Genes (5): CCL21 OAS1 CD40LG SLAMF6 CD274

Column: DataSheet1.xlsx-Appendix_T3-Unnamed_36
Caption: Click here for additional data file
Genes (5): CD40 NOX1 CASP1 CXCL9 ADORA2A

Column: DataSheet1.xlsx-Appendix_T3-Unnamed_37
Caption: Click here for additional data file
Genes (5): LY75 PLA2G2A VTCN1 CCL23 SIT1

Column: DataSheet1.xlsx-Appendix_T3-Unnamed_38
Caption: Click here for additional data file
Genes (5): IL6 NPTN TNFRSF4 CD160 IFIT1

Column: DataSheet1.xlsx-Appendix_T3-Unnamed_39
Caption: Click here for additional data file
Genes (5): CD79A SSTR3 CD44 TNFRSF18 IFITM3

Column: DataSheet1.xlsx-Appendix_T3-Unnamed_40
Caption: Click here for additional data file
Genes (5): IL17RD GRSF1 IL1RN CD247 TNFSF18

Column: DataSheet1.xlsx-Appendix_T5-Differential_analysis_between_high_and_low_immune_score_groups
Caption: Click here for additional data file
Genes (788): CASP14 CD5 MAPK4 TLR2 PSG4 PSG5 JAKMIP1 MSR1 TBC1D10C PLA2G2D NELL2 FERMT3 UNC5D CD33 FMNL1 HLA-DQB1 GZMH IRF4 TUBB4A VAT1L AQP9 SIT1 CD4 GRB14 H4C4 SULT2A1 RANBP3L KLK4 HCST HSD17B6 FDCSP SLC4A1 HPGD IGLL5 CSF3R CRTAC1 FOXI2 GZMK TJP3 APOH G6PC1 OR2I1 CYP2B6 PIP TFCP2L1 AGXT RGS1 SLC16A11 CLNK APOA2 MS4A4A SLC2A12 LILRB2 RDH12 H2BC9 H4C3 GPR87 CD8A EOMES LIX1 FPR3 IFNG DUSP2 PAPPA2 CCL21 TMEM255A MDFIC2 TFAP2B TREM2 PTPN22 CPS1 STAT1 SLC38A8 C16orf89 CPB2 SIGLEC9 GSTA3 INPP5J CLDN8 HLA-DPB1 JCHAIN CST5 SLC1A3 IGFBP1 KRT20 TRAT1 CD48 CTLA4 GPR15 CYTH4 ERP27 PLCG2 CTSE LST1 SACK1B PIK3CG SCG3 GBP5 CYP11A1 CNTNAP5 SLC24A2 SLC18A2 VWA5B1 KNG1 NCF2 DOCK2 NCKAP1L HLA-DOB CARMIL2 LRFN5 UGT2B4 MYO1G HMGCS2 HRG RASSF5 C16orf54 GPR171 KLK15 HLA-DQA1 DHRS2 TMEM61 AHSG UBE2QL1 ATP6V0D2 FOXP3 FCGR2B POU3F4 VTN ALB DAPP1 FCGR3B MYZAP ARL14EPL H4C13 MLANA KISS1 APCDD1L PPM1E CD19 PTPRN LILRB4 IL10RA HLA-DPA1 SCUBE1 TIPE2 PROZ CTNNA2 CPN2 SLC37A2 CXCL6 VAV1 DAPL1 CYP2A6 ARHGAP9 MYRIP CSTA HSD11B2 LRRC38 RHBG DEFB1 EBI3 HCK PARVG ARHGAP30 PLPPR1 TCEAL2 CSF2RA ORM1 KLK1 CD8B ABCB5 PTPRC LY86 CKMT1B CRISP3 PLD4 ANKRD22 SV2B SLC16A7 HSH2D DUSP15 CCKAR PASD1 CALCA FAM169A FCER1G CHIT1 TMPRSS2 ATP6V1B1 SLAMF1 OXCT1 SLAMF7 GADD45G PAGE2B CLCNKB PYHIN1 BCL2A1 SAA1 KRT23 CCL4 USP2 FOLR3 SDCBP2 FAM180A REG3G PLA2G4F CALHM6 AQP6 ADA2 CEBPA WFDC5 PI3 SASH3 XPNPEP2 SFTPB SCNN1A CLEC7A HPX MZB1 CCR7 LYPD6B RAC2 MILR1 LOC102724971 SLC2A4 C1QB SOX8 CD5L LTB POU2AF1 ATP6V1G3 SLC10A1 INHA STAP1 UGT2B15 SCIMP CCR5 LRRC14B PAGE2 SERTM2 MCOLN3 C3AR1 ESRP1 IL7R KLK3 PPARGC1A SLC22A6 INSYN1 CD3E PTAFR HLA-DOA FBN3 SLAMF6 PLXNC1 FOXA1 CD38 VSIG2 HLA-DQA2 BMP7 CLSTN2 SLC9A2 CD247 FAM3B BAAT SLC34A2 GRIK5 LHX1 SERPINA4 NELL1 UGT2B10 KBTBD12 ABCA4 EPN3 NTSR1 LRRC15 RAB25 PSG9 CATSPERG ERBB4 CYBB SLC9A4 GNMT AKR1C4 ENTREP1 TNFSF13B CCL22 TIGIT IGF2 SAA2-SAA4 CD3G CFTR MAP4K1 H2BC3 APOBEC3H GALNT17 HHATL ASCL2 LRRN1 CYP7A1 CXCL9 C1QC TIPE3 FASLG MYO3B KLHL6 BIN2 CD180 MYMX RAP1GAP STUM PON1 GCGR EPB41L4B CD79A CD244 AGR2 CCL5 DOK2 SCGB2A1 ST6GALNAC2 H1-4 CTSW FYB1 TRIM63 TTC24 PIK3C2G SLC38A3 CKMT2 AGR3 SLC1A6 CA10 SH2D1A TFF1 MCCD1 DTHD1 SPSB4 IGSF6 CDC50B CD2 GZMA PMCH NEURL1 ADAM2 LAMB4 TSPAN10 FCGR3A PAGE5 HLA-DRB1 PTGDS SOSTDC1 KIT SLC6A15 AADAC KCNJ1 EREG ITIH1 HGF LRRTM1 DPEP1 H2AC20 CXCR3 TTR EHF LY9 LDHD LCK TMC5 TASL LCN1 PRR15L PARP15 IL2RB NUPR2 AQP5 PYY BMPR1B FCRLA SIGLEC10 AFM TPSG1 TAT MAL CD80 NCF4 CXCL1 ITK SLC4A9 ADGRF1 SLIT2 LIMD2 PLPP4 SMIM43 FCRL3 ASPNAT IRX6 APOA1 HRK CD28 ZNF831 RNASE2 CEND1 LRRC52 SPOCK3 SMIM5 CPA4 KCNK15 PRLR ADH1C MMP12 ADRB1 SPINK7 FPR1 KLRK1 BSND NKX6-1 GPR65 H3C7 CDH17 DIO1 HEPACAM2 MARCO CXCL10 FER1L6 NOD2 CRH BASP1 CD72 NXPH2 BEX1 TMPRSS11E LAX1 ATP6V1C2 LPAR3 PVALB DERL3 SLC22A12 OLFM4 TOX SERPINC1 GAS7 CD300LF TMEM38A KRT13 SLC22A8 ITGAL TYROBP LAG3 IL2RA H2AC4 TLR7 NTSR2 GAL3ST4 PRSS38 HLA-DRB5 SMOC1 WDFY4 LHX9 SYT8 PAGE1 MUCL1 CD37 CCL18 CNTN3 SFTA2 SAMSN1 PRKCB AIM2 ELSPBP1 LCP2 FA2H SYNGR3 B4GALNT1 HTRA4 APOL1 CXCL11 TNFRSF9 DNTT XCL1 LY6K ICAM3 AIF1 ARG1 CPPED1 CYSLTR2 CILP2 SIGLEC8 GNA15 PAH PCP4 ADCYAP1 PKIA SERPINA5 GPAT3 NRK PIM2 PACRG CST7 CSF1R POU2AF2 TOX3 PSCA TYRP1 LGI3 KRT7 H3C2 UNC13C BCL11B NMRK2 CD3D KCNA3 MS4A1 HHIP ASB2 APOC3 LTA CKMT1A ELAVL2 CLCNKA SLN CCR8 GPR143 CD84 P2RY13 VTCN1 ITGB2 WAS TMEM213 NRG2 MEI1 RNASE6 CCL19 SLC26A7 ZAP70 PAX9 TNFRSF17 CXCL5 SYT10 RHOH MS4A6A CRABP1 CHD5 ORM2 THRSP FCGR2C HLA-G DGKI HAO1 IKZF1 JSRP1 MMP1 GPR141 GFI1 ADGRE1 S100G WNT11 P2RY12 NDRG4 FCGR1A SLA SERPINA7 AOAH RGS18 ALDOB MOG NCF1 XCL2 TLR8 ITIH2 HS6ST3 APOF CXCL13 UBD CFHR5 FGL1 TMPRSS4 FOXI1 GPR174 ECEL1 LYZ SPINK1 CD177 CXCL8 GGT6 RUNX3 H1-3 EMB DPP6 BATF MNDA FREM1 CRTAM C1orf162 SIRPG CD53 GPR84 PRG4 MS4A7 TNNT3 TSPAN5 CTSK FGF9 LPAR5 XCR1 UBASH3A FABP4 DMRT2 GBP1 ASB5 CD86 FYB2 IGLL1 SLC36A2 GAPT ZNF683 IGL SLC12A3 CFHR1 DEF6 PLEK SLA2 TRPM2 FGD2 SSX1 SIGLEC14 EVI2A EVI2B KCNE5 SPI1 THBS4 ATP6V0A4 SNCB SELPLG SALL3 SERPIND1 PLG SLC13A2 TMEM101 CRABP2 GPRC6A C1QA SPDEF TACSTD2 GTSF1L CD52 TRIM50 TMIGD3 CD74 ADH4 MYO1F LSAMP NR0B1 ODAD3 IL21R THEMIS TLR10 ICOS HLA-DRA HAMP H4C2 CALY CD27 LCN2 GRHL2 TMED6 IL2RG CCR2 IL12RB1 NR0B2 FABP1 MUC20 SPN SPMIP6 LEFTY1 SP140 SLAMF8 ADAMDEC1 SECTM1 KCNJ11 AMBP ZBED2 STXBP6 FXYD3 SELL PGC TNFSF8 PLK5 TMC8 ZBP1 SYTL5 OGDHL CKB KCNIP1 C8A OXGR1 SCEL APOA5 SHISA2 C8B ARL4D CLEC12A SLC51B HLA-DQB2 CD6 CXCR6 ANO5 FAM24B HCN2 H1-5 SAA2 CLEC9A IGFN1 CD163 TMEM52B MUC17 SIGLEC1 AQP2 HLA-DMB TAGAP HOXB8 BTLA RHCG NCOR2 SLC12A1 IKZF3 FCRL5 LAIR1 H4C5 SLC34A1 ADH1A PAEP CNMD CDH7 LSP1 FOXA3 H3C3 PRSS22 SNX20 MUC15 VSTM2L OMG ADAM7 VSIG4 BTK STMN2 HOXB9 FRMD7 CYP17A1 RDH8 CD96 PLCB2 LAPTM5 CTSS BAALC GPR18 ERVV-2 LCP1 PTPN7 CD200R1 C4BPB DNAJC5B TRAF3IP3 PSTPIP1 P2RY10 F13B SH2D2A PDCD1 FST GABRA2 RUBCNL KRT17 NTN1 C4BPA ALDH1A2 CCR4 PMEL CORO1A ADAM8 STAC2 SLFN12L CIITA KRTAP5-8 CCR1 GPR15LG AK5 NKG7 DIRAS1 BCHE CD69

Column: DataSheet1.xlsx-Appendix_T7-Unnamed_1
Caption: Click here for additional data file
Genes (17): F7 C6 C7 MAB21L3 CENPX F9 NDUFA2 ARHGEF15 F5 UBA7 SEMA4D F8 CD80 ATP5PF ACKR2 C5 TWF1

Column: DataSheet1.xlsx-Appendix_T7-Unnamed_4
Caption: Click here for additional data file
Genes (6): PDHB DBT DLAT LIAS GAPDH ATP7B
